Gene lists read by software from the paper's tables and supplementary files (Rummagene). Names were converted to human gene symbols, whatever the organism studied; row order is not kept.

Genes (7): KIR2DL2, KIR2DL3, KIR2DS1, KIR2DS2, KIR2DS3, KIR2DS5, KIR3DS1
Column: nihms313004.nxml--KIR-association
Caption: genotypes and HIV-1 polymorphisms in a cohort of 91 untreated chronically HIV-1-infected individuals (Supplemental **Table 1**)  KIR footprints in HIV-1 sequenceKIR2DS3KIR2DL2KIR2DS2KIR2DS5KIR3DS1KIR2DS1KIR2DL3

Paper: PMC3194000
